Paper: PMC10104878 (part 39 of 99)
Source: Rummagene, which extracts columns of genes from supplementary tables. Genes are given as human symbols even where the study used another organism, and not in the table's order.

Column: 41419_2023_5788_MOESM3_ESM.txt--Unnamed_167
Caption: on five independent GBM expression datasets for all the human TFs [33] (Supplementary Table **S2**)  Supplementary Table S2
Genes (724): CYP27B1 SLC35A1 SMARCC1 PRRT2 MAGOH PRDX3 ZNF140 CHRM1 THBD B3GNT3 WDR3 MOB3C ZNF221 RHOT1 PURG C18orf54 SPICE1 VWCE MGAT1 CYLC1 CC2D1B TFF2 CLEC10A TCF7L1 SMG5 VPS18 MMP17 HOXD1 KCNQ2 PHLDB1 CHIC2 C8G STK35 PTCD3 LMAN1L SMIM43 ERRFI1 RIPK2 TTC32 CPLANE1 GP9 EPPK1 PLK5 SCUBE3 SNRPD1 TAS2R10 KMT2A EMC10 NKRF PRSS27 CHST15 INHBE FN1 C10orf62 KLHDC2 FRMD3 HDDC3 KCNK1 CTRL GIMAP4 PLA2G15 SETDB1 SLC35D3 ADAMTS12 TBCB ZSCAN1 PPM1E BTBD2 NFATC3 OGFR OAZ3 GON7 NDFIP1 PCDHGA3 RAD51AP1 KRTCAP2 FUBP3 RIPPLY2 RCHY1 ZBTB7C RNF186 PGC ZNF148 MALSU1 CTDSPL ABHD8 ZNF26 MB21D2 ORC6 LAMA4 EDRF1 ZNF132 PHF20 PHF21B HLA-DQB1 TCERG1 DOCK2 QSER1 P2RX2 SMARCD1 CST5 ASH2L NPHS2 CRNN VHLL ITSN2 RAD21 NFYC RHOA KDM1A CEP57 HSF1 GPR50 SRSF4 FERD3L SPG7 CS ACACA FASLG HGFAC NIF3L1 CCM2L LAMTOR3 PAGE1 UBE3A LTO1 ZNF599 AMHR2 EPS8L2 TRIM29 RRP15 USP39 FBP1 LRP1 ECEL1 CUL4A RIPK3 CIB3 MAML1 CDT1 GCM1 CSRP2 LPCAT3 HDHD3 GALNT11 IRF4 PKLR NOXA1 PABPC3 TRIM17 PEX5L INHA SIGLEC9 MTERF3 CCDC85B STMN4 ADAMTS9 KRABD5 NEK10 GRIK1 NR1D2 ZBTB18 CCNT1 ZNF638 PRCC HOXB1 AGFG2 AP1B1 ZC3H11A MAML2 NKX2-1 MYH4 TMEM243 REG3A TMEM154 HHLA2 PRKAR1A IGFBP2 TTC3 A4GNT LRIG2 EDC3 POC1A GABRD BUB1 PTGR2 LMNA TTC22 DPH3 RAB4B RNF207 SLC18B1 CD109 ZNF763 HPS5 ERBB4 ANKRD46 DOK1 SMCHD1 SP110 CASC3 RHBDL3 TRNP1 SLC5A5 HOXA11 SOX5 MMP11 PSIP1 PAX9 FKBP4 SMCP ZNF358 DHX15 CREB3L4 TMEM190 MYBPC2 SYN1 UTP23 PDAP1 RSPO1 NTRK1 HNF4G WARS1 SPDEF HSD17B1 LOXL2 KDM2A HLA-DMB LARGE2 MORF4L2 SEC14L3 IL17B CSGALNACT2 TEX29 BICRAL ACSM1 ELANE HOXD3 KIFC2 ZNF793 SULT2A1 KLRC3 NOS1 ZNF420 ZC4H2 DNAJB13 GATM GABBR1 SLC50A1 NTF3 SH3BP1 DOCK6 ADORA3 CAPN7 RPL23 ZBED4 ING3 PPP1R3C FFAR2 C19orf18 SMPX HRH3 ASGR1 MRPL45 DKC1 TTF1 KYAT1 TCEAL2 IQSEC1 OLFML1 CCR4 CHRND GRHL2 LOXL1 DIAPH1 MAPKAP1 YEATS2 COA4 SCN4A SBK1 PPM1B GJD2 GALR3 ZER1 OGG1 TLN1 TCIRG1 FBXO33 MDGA2 KNOP1 RPS24 WDSUB1 EHBP1 PLA2G5 KHDRBS2 VPS37C RGS12 SUSD6 MESP2 AASS USP28 TRIM31 IL1R2 CCDC197 NALCN KLK2 HTR1F PJA2 RUNX1 ZNF573 DSCAML1 TDP2 RARRES2 JMJD1C NTS YWHAQ SPTBN4 FGD1 MLANA MACF1 ERAP1 ATP5MC2 MTFR2 FCHO2 ZNF583 ZNF43 CDC42EP2 LSM8 CHODL PIAS3 RHBG CASP3 SMARCA5 SPRN ZNF397 MDC1 OSBPL9 ATP6V1G1 MAPK8IP3 BGN ZNF329 DNAJB8 KAT2A ALPP ANKRD24 TARDBP MRTFA ZNF117 ZNF3 SOCS7 CCDC71 ZSWIM6 RBPMS LSM5 ZNF548 LMBRD1 TRPV6 CCDC9B KDM5B UBE2J1 KCNH3 CCL1 SART1 FAM76B ST3GAL3 LPIN1 BCL9L GOSR1 ASF1A COX7A2 ZNF782 MAN1B1 DNHD1 SRPK1 FUT7 VAMP7 MYD88 GPR20 AGO1 MRPL2 ATOH1 GUF1 DDIAS TAF7 OR12D3 TMBIM6 SCD RC3H2 MBNL3 OSTM1 EPS15 EMP2 NFATC1 ZNF462 ZNF142 NUP62 MED8 ALCAM SSTR5 DTL ZDHHC20 SLA PTOV1 HDAC6 SERPINH1 GRK1 SMNDC1 APC CAMSAP2 HMOX1 SIM2 PLEKHB2 TACSTD2 CUX2 ZNF862 TCF4 USP2 RAI2 NOP56 PLCXD2 ANAPC2 P3H3 PPP1R3E FOLH1 SPPL2A NUDC AGO2 FKBP8 WDR74 MAZ KIFBP ZRANB3 KIZ HMGXB3 MORN1 MTNR1A MSH6 FAM76A SNRPF SMC6 MS4A1 TFF1 INSM2 ZNF574 MYO3A CCDC88C GUCY1A2 FLT3 PARD3 APOOL CD33 SORCS3 MYG1 YIPF2 ZNF429 EXOSC6 PRR14 IGHMBP2 PMS1 PPP2R1A SLC39A2 LPCAT4 APCS CLP1 ZFP30 FSCN3 FXYD3 SND1 DYSF ITGA4 FAM107B ACTN4 RNF139 GPBP1 CDCA7 SMG9 PCDH15 LRRC58 SLC39A9 TOM1L2 KRABD4 UBA7 LRRC37B ALDH1L2 RHOB PEX2 BICRA RDH13 NOL4L PDPR PPP1R3B HLA-DQB2 SATB2 AHNAK2 PHF10 OS9 RNASEH2A HOXD12 DGKQ LMAN2 GLTPD2 CNNM1 LSM12 CALD1 SWT1 ZNF430 AMN OGFOD2 SKP2 ZNF235 KCNQ4 LATS2 CYP2A6 RLIM SHD LIMD1 MYBPH BDP1 MRPL50 MED20 SNAPC5 RFX7 SLC22A14 C20orf141 ZFR C2CD2L TMEM263 REXO2 RIBC2 ZNF589 ZBTB39 GART PRR18 RGP1 TGIF1 FUT1 MKNK2 CSF2 ARGLU1 SSC4D AURKC TUBA1A FGFR1 BZW1 CLMB KANK3 STAC2 KAT7 EXOC3L4 ACIN1 GUCA2B PAPOLG FBRS DOT1L CNRIP1 EHD4 RBBP6 NAP1L3 TCF12 ZSCAN16 NPFFR1 EIF3B TPO NUP85 LTA MICA RUNX2 CES2 SOCS1 PPM1A CADM3 AMPD1 LSS C5 CRCP PHF7 FNDC3B ZNF281 PKNOX1 KLHL12 OAZ2 FCAR EPN3 PAK4 ADO TSN HLA-G CAMSAP1 DRD4 AZIN1 PTPRF PCDHB14 SLFN5 KCND3 PLIN5 CST1 SLC39A14 SYPL1 CCNJ XPNPEP1 CEP250 MRE11 B4GALNT3 APOLD1 ELMOD3 ALPI B3GNT5 SSTR3 XPO7 NID2 MAP3K3 TPM2 KLHL20 GABRR2 BRD2 TNFRSF12A MUC6 CD5 ZNF766 OTUB2 IFT80 ING4 MIF4GD ADAMTS18 BTG2 SRRM2 NGF TEKT5 PPFIA3 NR6A1 FMNL1 ZNF629 CSRP3 MBD3 KLHL5 RTEL1 RBMXL2 SHISA4 CFAP410 EIF4EBP1 CRHR2 LRCH4 SMG1 PON1 ADAMTS15 FAM110A ITM2B SOD3 SERHL2 ZNF189 CST3 PPP4R4 SDC3 TTBK1 RFXAP AR GUSB DNM1 FOXN1 PSMD4 GRID1 CDC25A IDH3B POT1 TRPA1 DIP2A CCDC70 SSBP3 RXFP3 ODF1 XPNPEP3 DRAM2 ZNF546 HIGD1B TFDP1 TRIM25 CAVIN1 TNFSF4 PLCD1 CFAP263 DTNA MDM4 ABCA7 SPMAP2 SGTA CCL23 GFRA3 PCDHB11 NLRP4 CHD1L PHB2 KDM8 MYOM3 USP37 RIOK3 GATAD1 PTGER2 PRICKLE3 BTAF1 EPHA1 RASL10B DRC12 NUP88 DNTT PYY NUDT9 LEPROTL1 SLC17A3 KIF9 HMG20A ME1 SCAMP2 RO60 SRGN FRS2 HTR4 LIPF RTF2 THAP11 PKIB NR5A2 HNRNPH3 KIF21B GLRA1

Column: 41419_2023_5788_MOESM3_ESM.txt--Unnamed_168
Caption: on five independent GBM expression datasets for all the human TFs [33] (Supplementary Table **S2**)  Supplementary Table S2
Genes (735): SMNDC1 EIF4A3 CSE1L PTGFRN NPB ZNF571 MYOD1 ETV3 PECAM1 NUP133 PKHD1 SNED1 CTCF SF3A2 SH3BGRL2 CDCP1 ZNF195 PLAUR FCAR TAF1 PFKM TXNRD3 SGCD FCGRT PRLH ZNF281 RHOT1 IGF2BP3 FOXP3 SLC25A4 ZFP2 PARD3 GRAP BBS4 UBR5 RABGEF1 HIC1 NEK9 MXI1 ZBTB5 LGALS4 CDHR5 DSCAML1 ZFP36L1 ARHGAP45 ANXA11 CDK5R1 NTRK2 GRSF1 TLX2 CSMD2 THOC2 ZBTB24 S1PR4 PTGIR KRT2 PPM1E UBXN7 UHMK1 PODNL1 KIR2DL4 PTCD3 MAPRE3 PEX14 NAT14 TCF3 LIF SLC39A5 NCR1 BAZ2A ZNF558 TSTD2 ARMC3 IL13RA1 SLC22A14 KCNJ4 FSTL1 FKBP8 IL17RA PDHA2 GHRH SAMD13 PEX13 IGSF6 ARID4A KRT85 DPEP3 LYPLA2 PIK3R2 KCTD13 NREP ZNF589 POLRMT DPYD PLXNB1 SLC22A7 THAP6 ORC3 PIGA U2AF1 ITGB1BP2 CD6 GATA2 FBXW5 PRPF4 ABCC2 RBMXL2 TRADD PRPF38B FBXO28 RIMBP2 FAM110D ATP13A1 IER5 TMEM115 SLC5A9 IKBKE ELOF1 AQP3 RTTN MYO16 COL5A2 MEX3B CASKIN2 CERS3 DNAJB12 PROZ SMC3 HSD3B2 HPS5 RNF115 B3GNT7 CDK16 RHOT2 ARHGDIB KRT7 FSCN3 ANK1 ESRRB MDC1 STRAP PPP2R2A ANGPT2 KPNA6 ZNF383 RAB27A BGLAP THUMPD3 UPB1 LPAR2 NVL AFDN OR12D2 AP3M1 HSH2D BPNT1 KCNH1 ATP5F1C CERCAM AVPR2 FMN2 FZD9 SCAI ANKRD29 AADAT GSTM4 DNAH11 C1GALT1 GABRA2 SSTR3 FOXRED2 KIF4A AGFG2 MYH6 ENO2 SOX12 GABRA6 FOXN2 GPR37 NRIP1 SLC34A3 CST3 KRT13 PACSIN2 RAD23A RPS6KA6 SUGP2 CCDC107 LTK AADAC FGFBP1 FOXN4 HOXB9 CCHCR1 FHL3 SCGB1A1 NDUFA5 NHLH1 SRPK3 CIDEB PRIM2 SLC22A13 ZNF510 DHRS7 PKN2 PANK4 UBP1 CELA2A PPP2R5D ZNF407 RNF214 CBX3 SLC4A5 CACNA1A SEC61G EIF2S1 CASP3 CCNB1 INSRR LRP5 SMIM3 CYFIP2 S100A16 MEF2D TBL2 CHRNE MYEF2 SNX5 FUBP3 MED17 ZNF350 PAX5 RBMS3 PCGF2 WDR17 FCER1G IGL SENP6 SH3RF1 TEX13A CDK3 HTATSF1 PKP4 ADRA1A RIF1 TSPAN5 UTF1 ATP6V1C1 DCST2 SMARCA4 CUX2 TTC14 TMEM131 GLP1R UBE2J2 HOOK3 ULBP2 KTI12 RNF213 PPARA SLC41A1 CEACAM4 RUNX2 DIAPH3 IFNA14 KLF15 LAPTM4B ANKRD2 ADM2 FUCA1 PINK1 CDC25C TOMM40 XRCC2 HCAR1 PPEF1 USP47 MEPCE ETV1 MPPED1 FAM117B CAMK2G TOM1L2 MTHFD1 NLGN2 PTTG1IP GDF3 C4BPB MAT1A GSTA3 HTR6 EPHA5 CST7 SPRY4 FRMPD3 GLYAT SUPT3H ODF1 IFNGR2 RHOQ OBI1 HUWE1 LONP1 SCNN1A THUMPD2 CRLS1 CALML5 SARDH ECHDC2 BLOC1S1 ASF1B MID1 ADGRG1 ZNF567 FAM177A1 PQBP1 MTERF3 FUT4 AMHR2 GABRB3 TTPA CYP1A2 MAP2K5 CPEB3 SLC43A3 BCAR3 NTN3 TLR1 EXO5 PTMS MGA NOCT GPR31 LY6E SBK1 TCF4 ZNF133 FNDC8 ZNF431 DNAJB9 TMCC1 ZNF585A POLQ GBP2 PDE6A CD2AP SSTR4 RANBP17 CTCFL ZNF512 CAMTA2 NFATC2 RCOR2 HTR3B ARAP2 TAF1D CLGN IQSEC2 TSPAN4 CEP135 RAX UPK1A SLC16A3 SGSM2 PLD2 COP1 SAFB2 CCDC97 EIF2AK4 GNRH2 TULP2 ROM1 CA3 BRD10 MORC4 ZSWIM8 ZNF99 MARK1 HIP1 CD177 OVGP1 CTF1 SPPL2C IL1A CSNK1A1 SLC6A13 HSPA12A NFKBIB ISG20 ANTXR1 CCT2 ZNF189 CRHBP NOC2L FAM222A CDK10 GNA15 VEZF1 FCRL4 RTP1 CRP CDK7 OR7E24 MED20 KCNJ1 ZRANB2 SNRPA1 ANKRD28 POLR3D TNFSF8 RPL12 COQ8A MRPL41 CASP8AP2 USP51 LMOD1 OR1A2 USP33 TTC3 NUP153 NPHP1 LTA CAMSAP3 HNRNPR ANKRD46 PLEKHG4B ATP6V1B1 GPRC5D CIPC TSPO2 LAMTOR3 ALX3 SPTAN1 SPHK2 CBLC SRGAP2 ZNF785 CCDC142 MICALL2 H2AP SP140L TGM6 SRPK2 CEP170 DHRS2 NNMT HSPB9 MFAP3 LY6G6C ZNF688 VIM LAMA5 TRIM67 VGLL1 ZNF721 ZNF512B SLC8B1 ZNF470 C2CD4C MAT2B OMA1 AFF4 KRABD4 PKLR RLN3 KIFC3 CTSZ ARMCX4 DRD3 DOC2B B4GALNT3 SPTBN4 DPP9 SLC25A44 ADHFE1 TAF1A KCNRG SUFU LTBP2 GAST TRAPPC12 MPL ZBTB43 CLDN23 GNAO1 ONECUT2 FCER2 GBX1 EHD1 GPR107 RAD54B ZNRF4 MND1 XKR4 NHERF4 YIPF6 C3orf52 IVL MAPDA GABARAPL1 UBXN11 TUBB2B TTC28 TMC4 B3GNT4 ENPP2 FUT6 HSD17B1 AMDHD2 TMC2 LGI3 PSMD4 ZNF700 MACF1 CYP19A1 ASCL1 ZNF366 RPL24 ZSCAN9 SPINT1 KDM6A SLC1A3 DYRK1B MBD3 OCA2 TRMT13 HNRNPH2 EMG1 CTDSPL2 OGT ZMIZ2 PPP1R18 MIB1 MYCBP ATAD2B TMEM52 MECP2 CMTM7 MTNR1B CDK4 FTCD CPNE9 CHD7 CCL11 CC2D1A SLC52A3 FSCN1 SOD3 PLOD3 GAK MS4A12 AKAP11 EBAG9 NOL8 LRRC37B CAVIN1 EDRF1 INS LRWD1 DISP1 ZNF76 TEAD3 ZNF320 TSKS JKAMP TRMT5 IQGAP1 LTB COPB2 MYCN ARL5B RBM8A DNAJB14 KLF9 GATAD1 ZBTB20 CDK11A BNIP1 ZKSCAN2 NR1I2 TIA1 PTGES3 CAPN2 HELZ BRIP1 NMB AMPD2 GJB1 ARF4 PVR FOXN3 MYH7 ACTR1B KCNN1 DLX3 KCNA1 SLC5A5 SOCS7 TCERG1 YWHAH MLKL SKA2 ILDR1 MCUB IRF6 HARS1 INTS2 APAF1 CACTIN DOT1L SPEF1 EML3 APOBEC1 PRSS23 DRD1 GSDMD CPSF1 MTMR4 CSN3 ZSCAN26 TNFRSF10D CDC25A GPX4 C8orf33 DCTD PUS3 AGL RAP2A FPGS SART3 MOB4 MET CHRNA2 SAV1 TMEM107 TCL1A C17orf100 MRPL53 HLA-DRA NOS1 PHYKPL NPDC1 CHRDL2 ENTPD8 GUCY1A2 DDX27 IFNB1 AGPAT5 ZNF667 SSTR5 FNBP1L ZNF468 SNAI3 HSF2 PPP2R2D DEFB119 REXO4 MYO1C ART1 PMEL MMUT DNMT3A MIP PAX1 ACSBG1 ZER1 GABBR1 BRD4 CMYA5 MAS1L CDH17 PDK1 GLIPR1 CBX1 POMT2 RPAIN ZNF555 VMA12 PCBP1 PIK3CB MATR3 MDH1 SH2B1 MAP1B SLC25A24 TBKBP1 PHTF1 PAIP2 ZNF354A ARHGAP6 DLX4 PAX8 SEC23IP RBBP6 PHF12 MRPS28 PCDHB9 EBF2 GKAP1 CNNM2 ZNF568 CYP3A43 CTSB PTPN22 FANCL HNF1B TMED2 RCAN3 CDPF1 PRMT3 RORA TBX2 HLA-A WWP2 TAF7 P3H3 LRFN2 H2AX IKZF1 ZNF341 PLA2G2D HDAC7 RPL22 FTSJ1 PADI4 ADAP2 IL17D ANKRD31 SAP130 EPCIP RALGAPA1 GABRR2 SLC22A8 DNAAF10 CCL1

Column: 41419_2023_5788_MOESM3_ESM.txt--Unnamed_169
Caption: on five independent GBM expression datasets for all the human TFs [33] (Supplementary Table **S2**)  Supplementary Table S2
Genes (740): TREML1 NARF LRP4 LRATD2 FLNA FAM187B SLC35A4 CEP70 SSB ALOX15B GML TTI1 HECA ONECUT2 P2RX6 ITGB1BP2 MUC5AC PNLIPRP1 KMT2E DMTF1 SH3GL1 CRYAA CCDC12 GNB2 SOBP EPHB4 BCAS1 LRP1B ARHGEF18 VASH2 CEACAM1 SP3 DTNB CCNL1 MAD2L1 PITX3 PRPF8 MYH14 ASB11 RAB11FIP5 FOXN3 LILRB4 RPS10 LMAN1 NIPSNAP2 POU3F1 ZNF804A CDHR5 SYT7 CEP43 ZNF257 HNRNPUL1 MUTYH CCNB2 PDXDC1 ATP8B3 SLC22A7 HNRNPDL SLC5A3 MROH8 KCNJ2 CYP2B6 GNRH2 FOXE1 MSC ELMO3 DDX11 JAK3 IQGAP1 TMEFF1 EIF3H TUBG1 PIGG DNAI1 SRSF11 NSMCE2 MAP4K1 CACNA1C DICER1 PRKG1 SLITRK6 LTB4R2 ZNF394 SENP6 STAG2 MYO16 DCLRE1C RAD18 LRRC37B SERPINB1 MMP3 EID3 STAT4 ZFP2 RABGGTB IQCC INTS13 INHBE CCDC183 NEUROD6 REEP4 OSBP ZNF175 GCM1 GFI1 FUT1 RPS6 EMP3 SPTBN5 ZBTB34 PRDM2 TINCR CENPA CFAP298 PPP3CB EPPIN NSMCE1 FBXO5 PHF20L1 WWC2 HIBCH KCNH4 KCNJ5 UBE2F THOC2 HES5 ULK1 RIPPLY2 HGS ARFIP1 GTF2F2 TRPM1 UPK1A PPP3CA FRMD4A SLC25A32 MAD2L2 ZNF20 RALB ADNP2 ALMS1 HEATR6 KDM4B POLI CXCR5 TAF6 CDK9 ADGRG3 PTPN6 GTSF1L HLTF UBN2 STIL CEACAM4 PRKCG CCIN OPRD1 ATP6V0B TGIF1 CRCP ZNF573 GABRA2 AIF1 ZNF491 HSD17B14 ELOC PVR PRC1 SRSF3 B4GALT1 EFEMP2 CBLL1 BDP1 GFAP AMPD1 H4C7 GPC4 ZNF341 TRIT1 S100PBP ZNF415 TFAP2B P2RX5 GBX2 GNPTAB PRAMEF12 GJA3 MARK2 MAP3K20 SLC6A20 EIF1 PPP3CC TUBA1A CDA SMG7 HPN RPUSD1 CST8 LPAR3 BCL7A EXOSC1 TNRC6C GPRC5A ALKBH4 SIM1 SAYSD1 YBX2 SLC5A5 DCSTAMP HOXC5 PIGR PTTG1IP R3HDM1 HERC4 GRIPAP1 PGRMC1 UGDH HIKESHI HOXD3 HGF SPOPL PRKACA CRAMP1 GSN TMT1B KLHL23 YPEL1 MEF2B CIRBP ZFHX4 ZNF764 GABRA6 KCNN2 NRIP2 MPO NOPCHAP1 LRCH4 DENND4B UBA2 CDK5R1 IL34 ATP1B1 FBL PCNX2 ALKBH2 DPP6 MRTFA MYADM VN1R1 GABRA3 ZNF202 KCNE1 ADAMTS13 CCL16 NEGR1 WDR59 PPP1R15B ZNF512 PCDH1 ZER1 INSRR SLX4IP ESR2 KRT9 EYA2 RASSF4 CACTIN CDYL ZNF320 CTRC ZNF439 KDM7A RNF31 SLC1A4 MAPK11 FHOD3 POU2F1 ZMYM3 OR14J1 P4HA2 ZFP69 ANAPC5 RNF138 VEGFB DIO3 CST4 CEP44 DRD4 RAB31 COX16 RWDD2A PLCE1 NOAZFP PLA2G2F JUN CD14 ABCD4 AK2 PLEKHG2 EIF2AK2 FOXO3 NPHP3 SNRNP35 COP1 CTSF KCNG4 CINP CSTF3 APCDD1 MXD1 SMARCE1 IFI30 MINPP1 REN FSTL4 CRYBB1 GALE HCFC1 IARS2 CAPS ZNF707 TBC1D22A KCTD4 MAB21L3 SYNPO2L DXO TH MYCT1 ORC5 MORC2 ZDHHC22 POLRMT RSBN1 MRE11 YME1L1 PAXIP1 GFPT2 ADNP KRT15 SPDL1 KAT7 MTHFR MIER3 PEF1 HCN3 NTRK2 FBXL3 BMP2 PAIP1 CSDE1 TCEAL9 RIMKLA CASP4 MTMR2 LRFN5 CXorf38 CBARP FBN3 USP36 MECP2 NEO1 CST6 API5 DOCK6 MCAM EHBP1L1 ZNF710 PLA2G2D CCKAR RSPO3 IKBKG IL1RN CENATAC PPM1D ARHGAP22 TNPO1 ABL2 PRRX1 THOC6 CD1E DOLPP1 ANKRD12 CNPY4 SOX12 C19orf25 MDGA2 MTNAP1 GFRA3 TAF5 LUM B4GALT3 MTDH PVALB H1-4 JADE1 LUC7L3 ZFPL1 TUBE1 HHLA1 DBNL MMP14 MYO1F PPP4R1 GYPA LAMB1 MST1R ADGRA3 CYP4F2 TXK LRFN4 ITGAM GP2 ZNF334 HPX SECISBP2 HYOU1 CCL2 CALHM6 ADM2 GFRA1 RSPH6A NKX6-1 TRIM23 ABCB11 EOGT NR2E3 AP2S1 FOXA2 WDR46 MYCL PLEKHH3 ATAD5 AOAH L3HYPDH RGS2 PPIG LEPROTL1 MYC EVX1 NKAIN1 COA5 EPN3 CLIC1 HLA-B CD2 IL2RG RXYLT1 ZNF711 SPATA1 CUL3 SPDEF C11orf24 USP6 GCN1 MTA1 EPHA8 IGFL2 CSNK1G1 SERPINB13 MVK REEP5 RNF121 SRI MYEOV UNC93B1 GAL3ST4 TNS1 IVL BARD1 RICTOR PPP2R5A CYB5R3 PC AP1M2 DNAH2 ATOSA TFPT TNXB GNAT2 MYOF NKAIN4 APOA5 SMIM3 EVA1C TMPRSS4 PRLR REV3L SSX5 STAP2 PSPC1 HERPUD2 LDB1 OR10H3 DLL1 G2E3 AQP3 DPYSL4 SLC26A1 TMEM59 OLA1 TMCO2 COL6A2 UNC45A PHLPP1 SEL1L2 CAMSAP1 FERMT2 PODXL PPP1R37 DEDD2 PPP1R14D STMN2 IGF2BP2 GDPD1 PPWD1 MRPL45 ITIH4 PSAT1 FLI1 NONO HMX1 RPS13 FGFBP2 TMPRSS13 SEC31A CD300LB CLIC5 CRMP1 TCF20 DDC TGM3 HBP1 SH3RF2 STMN1 ASCL1 RXFP2 CASP8AP2 IMPG2 SAC3D1 PPP1R12A OAT CDK10 MALL KDM6B PBRM1 ACTL7A GMIP NUDT21 TREX2 TMEM144 NRG1 RAD1 KNL1 HEPACAM SUCO ZNF461 SCUBE3 INPP5J RAB2A SLC25A36 USO1 DCLRE1A HAND2 MEA1 ABO TBP SIRPB1 ENG RNF141 NDUFA10 CEBPE EDC3 GSDMD COL1A1 FAM110A ASB12 CHCHD3 MAPKAPK2 FXYD6 TMEM9B SUOX DDX28 GLS2 SMTN CP TPRN CYC1 GATA2 MRPL30 EID2B LRRC7 CELA2B NUCKS1 TEX11 DRD2 CECR2 CILK1 ITPRIP DLGAP4 GUCA2A SHC1 USP54 GLYR1 FPR1 MTO1 PHB1 ZBTB40 MYT1 NCBP1 GET1 ANPEP ZSCAN9 NELFB ARHGEF15 OIP5 HOOK1 TNRC6B EPHA1 TERF2IP SNX27 CCKBR RFXAP DGKD FGF8 AFM MYL6 PDE4C CSMD3 FKBPL NKX2-8 WIZ IFI27L1 FKTN PDLIM1 USP33 OR1A1 QNG1 NEK10 TMCO4 TMF1 DAP MED25 NDOR1 TCF12 ZFHX3 MAP1S HIPK3 PIK3IP1 LAMA3 ERH ZNF76 MED13 FOXN4 PLOD1 FUBP3 FOXP3 MED30 DSG3 AMN MTARC1 CYP2D6 GMEB2 ANKRD26 DLL3 ZFYVE16 TLR2 HLA-DRB1 VPREB1 CRACDL PMEL IGF2R FBXO3 GOLIM4 CHST8 PLA2G5 PTPN21 PLEC SPTB GPX2 PFKFB2 TMPO ABHD14A SEC14L3 GABRB3 SLC25A53 GART LYPLA2 POLR2J HES4 RBM4 MGA PRXL2B ATN1 ZNF362 GCLM ADAMTS15 RUVBL2 IRF4 NSUN6 CARM1 GIP PTGFR RTN4RL1 RRP1 CTBP2 LTC4S SRCAP METTL13 LY9 CASQ1 CHRND EFNA2 CHERP ANXA5 MOAP1 PPP6R2 PSMC2 TLN2 DGKQ AMBN CNKSR2 AKAP6 CD40 PCBP2 IFT122 HNRNPA0 ZNF771 NCAPH2 CRACR2B MAL ADK KATNAL2 SGSM1 PKD1 ZNF747 CYP11B1 KRT19 TIGD7 PHKG2 DMTN

Column: 41419_2023_5788_MOESM3_ESM.txt--Unnamed_170
Caption: on five independent GBM expression datasets for all the human TFs [33] (Supplementary Table **S2**)  Supplementary Table S2
Genes (715): DDX56 MEGF8 SBNO2 NGLY1 DENND2A BUD23 CYC1 DMPK ZNF35 EVL CTRL PSPH TRIM42 C4BPA ADAMTS17 FOXB1 LIMD1 UBE2G2 LONRF1 PARVB ZFP90 PCBP2 SLC26A1 CREBL2 DNAJA4 SSH2 SLC25A34 TRIM15 NF2 CREBZF TM2D3 SLC39A3 ANKRD34A FXYD3 GPSM2 PDGFB INO80B TRIP6 WAC GPR160 ARID2 EPM2AIP1 KMT5B EGFL7 ELL CST7 PPP1R12C GSTK1 RNF130 NAP1L1 GSTM4 TNFRSF13B LRP6 CLDN6 ADAMTS20 KLHL17 MCM2 PDPK1 LMTK2 NUF2 LTA NOS3 ALDH3B2 NUFIP1 CLC ATP6V0E2 MOGAT3 RARG PDLIM7 KHDC4 GH2 SLCO2B1 SMARCD1 RPL19 OR2H2 TNNI1 GLRA1 PIGL ISG20L2 TIGD7 RNASEH1 SLC16A6 LIM2 STOX2 CYP2C18 KIF2A MADD GABRB2 ARHGAP30 APOA1 CACNB1 TIGD1 CCDC88A HEATR1 VIL1 TEAD1 ACVR2A TPP1 SMARCA5 TRIM46 EML3 FNDC8 RPL5 HIBCH BACH2 CC2D1A TMBIM6 MRPS16 PCDH15 CDK16 GFRA4 ZNF81 BIRC3 ANP32A AP2A1 NR5A1 RNF135 MRPS27 ERCC6 ZNF10 DCC INTS6 FGF1 TAF11 HPN PDHA2 ZNF174 ZFR2 ST8SIA5 FAXC SLC7A5 NR2E1 USP6NL SYNJ2BP FBXO11 AQP8 MARF1 SF3B2 FZR1 FOXO3 CCR3 ZFP64 NFXL1 PLOD2 EGR4 YTHDF3 CD79B ANKRD35 TOE1 MBTPS2 SULT2B1 GALNT13 ADGRA2 GABRA5 SULF1 ZNF606 SLC6A4 SHISA2 SOX4 PRKG1 SV2A CELA2A IL2RA MAL2 BTG1 PIGG ABO MUC5B USP49 SYT15 PORCN TM4SF1 C19orf18 RNF20 GP2 MRPS30 ZNF304 TYRP1 NPFFR2 THAP1 AIF1 MCFD2 AKT2 GON4L CACTIN OSGEPL1 SPTA1 TP53I13 TSPYL4 VTN YTHDC1 RAVER2 DECR1 FGF6 ULK3 FTL GUCY2D SCOC UBA2 NAT9 UBOX5 ZNF540 FSD1 CBLB RAPGEF6 FAM120A SEZ6L SMARCAL1 IL15RA SEMA4G SNRNP40 NIPSNAP2 ITPRIP FUS ZC3H12C ZNHIT6 PPP2R5A RPL36 SLC16A9 KCNJ1 AVP PCDHA5 ESF1 YOD1 EXOSC4 ALOX5AP ZNF232 ACTL7B PRUNE2 ZBTB34 HRC CKAP2 ZNF579 CD300A ASIC3 YWHAZ SLC7A13 FOXE3 TRIO LUC7L2 ADPRH UPF2 SAGE1 MCL1 F3 VAMP2 GDF9 NDUFS6 TSN ADRA1B BPIFA1 NRAP FAF2 CASP2 SPATA25 KATNA1 ASXL3 CNGB1 TGFBRAP1 ANKHD1 ATP8B3 RPL32 TMTC3 ANKRD12 CLN5 PDE4DIP ZNF564 CARD14 ZC4H2 SH3PXD2B RHOXF1 A4GNT NUP205 NLGN1 SLC22A8 R3HDM2 TRIM56 S100A13 HOXA2 NUTM1 MTMR8 RENBP TRMT10C SLITRK1 BOD1L1 KRT17 COXFA4L2 UPB1 HIC2 LARP1 LRBA NOAZFP DKK3 SLC20A2 ZNF266 TMED1 MC1R PITPNM3 HDGFL3 RBM4B SLC75A1 MSR1 PMM1 DUSP8 SOX8 SHD P2RY2 POR SHROOM2 CYP17A1 CD5 LDHB PPIH WHAMM ALMS1 RDH11 PPP4R3A TACC2 EFNA5 CLPB ITGB2 GPR174 MUC3B ZKSCAN3 POT1 FBXL16 MEIS2 OPLAH MEN1 CD300LB ACTB GNRH2 NEURL1 FXYD2 KMT2C EMD ZNF721 AIRIM GLP1R SIPA1L3 DOCK6 TYMP PRKACG RRM1 SLC35D4 KIR2DL2 STRIP1 LAMC1 TNFRSF1B PKD1 PNPLA2 LNPEP DKK4 ACD SASH3 GDPD1 LBX1 EIF4G1 CILK1 WHR1 ACBD3 CEACAM21 NKIRAS2 PLEKHH3 TPK1 TTLL6 MAP4K1 KCNN3 DCP2 PAK3 ELFN2 SIAH1 HSPA12B GATA4 TEX47 PDILT ZBTB17 UBR5 VCPKMT MXI1 HEBP1 DCBLD1 PRLR IRAK3 FUCA2 ZNF771 PPP4R2 TMPRSS4 MRPL42 BRD4 KIRREL1 SRPX SEMA3G DOP1A DHX30 NAT10 CHRNA9 RUNDC3B SNX27 ANGPT4 RIF1 PCDHGA10 ZIK1 TNFAIP6 CAP1 ALDH1L2 ZNF420 RHOBTB3 UBE2J2 ZFYVE21 PAK4 CDIN1 SLFN11 TOP1 NAPA SP1 C3AR1 TRMT112 MCOLN2 TBP HUWE1 NFIB GAB1 ALOX5 FOXP1 ADAM32 SIX6 ANKRD9 ANP32B SWT1 S100A11 MTLN PRSS55 MPHOSPH9 NSF NPC2 GPX5 CLK2 SERPINI1 MASP1 TCP1 SLC12A3 TSLP CCDC66 RFT1 TSSK2 WDR89 FBXO3 HSF1 RNF32 PGM3 U2AF2 GP9 DSG1 UPF3B POLRMT IL12RB1 AFDN MIP KDM6A CD247 PALM FEV LRRTM2 SAMD1 IRF4 KISS1 PWWP2A AVIL CRACR2B LRRC37B IL24 RASAL3 NONO CDKN1B HDAC4 CACNG7 ERN2 CIROZ DMWD MED1 SET TSTD2 ITGA2B SMPD4 KLHL26 GSDMB DRG2 RBM8A SAP30BP CERS6 TLDC2 SNTB2 SPOPL OXSM CWF19L1 UNC93B1 UNC13A SERPINA4 TOMM22 ZNF217 ATG9A MORC2 CXXC4 USO1 PRKAA1 PRSS23 PRDM14 PDZD8 MLLT1 MAT2A ARR3 RPS6KA5 MAP4K3 ATOH1 SCAMP5 SMCHD1 ANXA1 GABPB2 PCGF2 HIKESHI SLC35F3 CTH IZUMO1 ZNF286A FOXC2 RBBP9 GLP2R SPIN3 NT5DC3 SNX4 FSTL1 DBT H6PD CTSG ALDH1A3 ZNF589 HLA-DRA RAB11B GPKOW ZNF441 HPX CCL22 VASP TTLL3 ZSCAN9 IFNGR2 ZNF426 HMX1 MARCKS FNDC3B DOK3 TNNI3K ZNF451 AVPR1B CTBS KCNJ12 SERPINB8 THUMPD1 WIZ TUBA1C PLAT APC2 TAOK2 PRKCSH SPATA32 BAZ2B VSX1 SNAP25 BMP10 LRTM2 NAALADL2 PRSS33 TFPI2 FXR1 SPMAP2 CPNE7 STRN4 ITIH1 RAB21 NOM1 BCL2L2 POLR1B FEM1C TAX1BP3 CBLL1 MARS2 DENND5A GPR37L1 TM4SF20 ARAP1 LRRC14 CUTC ARRB1 C2CD4B NMNAT1 CITED2 GCH1 TATDN2 FOXO1 BORCS6 ZSCAN16 ZNF682 TIGD6 MAP2K2 MALT1 BMP3 ZFP69 EIF3A PARK7 KLK14 TRIB2 XPO5 SERGEF ATOSB EPS8L3 ZNF41 CENPE PIP4P2 ZNHIT2 RGMA GALM LURAP1L CRELD2 JMJD6 EPRS1 ABCG5 CDCA7 GALNT5 PAQR7 FABP7 PCDHGA8 GGPS1 CUZD1 DCAF5 VPS35L TEX12 VAX2 TMEM47 PNO1 ACOT8 DCLK2 NKX3-1 ZBTB35 ACOX2 EHD3 SLC28A1 AZIN1 DYNLT5 WWP2 MAP2K3 TMEM121B ZNF764 ACTN3 PPP1R14D CSRNP3 MAPK4 ZNF12 LIMA1 GLRA2 AATF RPL23 RAC3 SLC7A4 SGPL1 CHAC2 LMTK1 DALRD3 CCKAR CATSPERG VPS9D1 RNF214 PKMYT1 SQOR CBR4 SLC39A1 UPF3A TTC31 VGLL1 MTHFR PTGR3 RTRAF SENP8 IDS TREM1 HES6 PAICS RALY CXCL13 ASPM CCL25 CACNG5 ZBTB4 GUCA1B SPTBN2 CD59 GMEB2 ACSL5 SPINK1 LRRC39 GOLGA2 GABRB3 LGR5 EMX1 BMP1 IRF6 YPEL3 COL4A4 PRPF31 RFC1 MYH14 HEG1 LILRB3 RS1 RBMS3

Column: 41419_2023_5788_MOESM3_ESM.txt--Unnamed_171
Caption: on five independent GBM expression datasets for all the human TFs [33] (Supplementary Table **S2**)  Supplementary Table S2
Genes (732): ANK1 CA9 XTBD1 NOP53 PMVK ZNF140 THBS1 WRAP53 HAMP PSG7 KRIT1 ZNF556 CYP2U1 BRD7 NSUN2 LZTR1 GAB4 GGA3 HLA-E CASR PRDM11 SLC16A5 FOXN3 TUBGCP6 SFI1 EARS2 ZNF440 KCNH5 MYNN CDK5R1 PLD3 ALKBH2 BAG6 TRIP10 CHRM4 TTN PABPC3 SRSF7 NECTIN1 P2RX5 SERTAD3 SLC50A1 ZFP36L1 LRRC40 ANKRD34B BARX1 SAFB2 TCAF1 TM4SF5 LRRC71 ZAP70 CCPG1 INPP5D GUCA2B CEACAM3 MEIG1 KPNA1 MAPKAPK2 MATN4 NADSYN1 LIG1 SEMA4G GLI2 ZNF639 ZYG11B ACVR2B TPSG1 PEAK1 TMIE CCR3 C3orf62 ATG5 SH3YL1 MLN MYT1 UGGT1 SLC9A7 AFF3 IL1A GP9 ELOB NOP58 EPHA1 ZNF470 PHC3 PXN NDEL1 POLDIP3 ACLY ACSM1 IRF1 KLHDC8B TNNI2 DRG2 BEX1 CSH1 NUP107 RUNDC3A KIR2DL5A GPR45 HSPB6 GUCY2D WIPF2 RAD21 SNRPF RAB40A MAP3K11 GRK6 HOXD9 KLK7 WDR37 SNAPC4 PDGFB LEMD3 EIF4A2 PFN1 POGZ LSR CNBP PADI1 NGLY1 ASH1L ARSF NLRX1 TACR1 DNASE1L3 CRTAP MYL2 FAS GAL XPNPEP2 AMPD3 TPR NFYA ADAM30 ALDOB ITGB2 PITPNA GH2 KIF9 ZNF562 SOX2 WDR74 SPRN NRTN ICA1L PIK3C3 CD244 OMG CEP112 MFAP3 EFEMP2 NYX TBC1D15 MBP TRIM33 SPPL2C DDB2 ZNF184 PLP2 ANGPT2 CDK19 NPB ZNF507 RPS6KB2 SPATA19 MEX3A NOB1 ZNF776 RALGPS2 NKX2-1 HSPA14 HS3ST3B1 KLK10 ZSCAN2 CBARP CEBPD TNPO2 HSD17B14 GUK1 BAIAP3 CBLL2 TBCA CCDC24 UBXN2A TOPBP1 BCKDHA KYNU LHX1 ZNF785 LOX USP4 DPEP1 ITPR3 ZNF280C CYB561A3 APBB1 ADGRG3 ZNF662 TIGD7 TEDC1 JARID2 FBXW10B WDR45B HRC APOC3 EFCAB7 MON2 CCDC57 SPATA2 GP1BB OR7C2 HTRA4 PROM1 AKR1C3 COL13A1 PSMB8 SLC7A6OS MTNR1B AIFM3 ELF3 KIF1A CST6 RET IL13RA1 SLC39A14 CDHR5 DDX31 GSG1 FAH NFIX PLEK2 DKC1 GLRX5 DOP1A TRIP13 GPX7 RDH16 RHEB BMPR1A MDK LRRC41 CCDC102A ZNF528 A4GALT RBM15 ANKS1A DALRD3 ITGA2B TCEAL2 MTA2 ZBTB5 GRM4 ZNF479 EIF5A TBX21 ATP6V0A1 GP2 ABTB2 H2AP DAPK1 NMI UBL3 GUCA2A CWC15 RPL18 AGXT GNAI3 ITFG2 NOX1 NAIF1 CPEB4 CNTN3 ZNF337 NPC1L1 RNASEH2A H1-1 SYP ZNF182 NCOR2 EPS15 DPH6 TRIM15 GABRQ DNAJA4 PRLR HVCN1 TBC1D8B FABP7 TDRKH RCOR3 U2SURP CFAP410 MIS12 LRRC8E ZNF546 ARID1A PTPRA CALHM2 RGS12 GBF1 BPI PHF21A OCIAD2 MCM6 SIRAL2 HEATR1 TTYH1 PROCR ABCE1 NRG1 ODF2 RUSC2 ANKRD6 CTNND1 ZNF37A CCDC124 GPSM2 SUN5 DENND5B ITIH3 FZD9 TRIM31 PHF13 PCDHA10 TOX3 TUBA4A CHD4 MYBPC3 TIFA PRPS1L1 PADI4 SH3BP2 LYZL6 NCAM2 KDM2B LBX1 SERTAD1 TMEM63B BCL3 DGAT2 PPP1R1C ZNF800 MRPS5 RMI2 ATF6B PRPF31 KCNIP3 TNFAIP8 NAT8 CTNNBL1 PLAU NOL8 ABCC3 SP3 SLC19A1 SELENOP SLC2A4 DMWD CSMD2 ZPR1 RUFY3 TLR2 VPS35L GHRH GJA5 SUFU NVL BANP G6PC1 ZBTB20 MVK OR2H2 NCLN KCNC3 ART5 S1PR3 SPINK4 PPY IL37 FYB1 TRIM10 NCOA3 PELO SLC14A1 BMX ETNK1 IDO1 PRR19 METTL4 HDHD5 PTGFRN E2F3 ZNF236 GRHL1 RAD51AP1 SLC6A5 PRG3 SLC10A3 KIF2A VAX2 ZNF821 VIL1 C4orf17 GLCE ZNF257 FOXH1 KCNJ5 METRN DUSP9 GPR31 COL1A1 MAPRE1 RIPK3 TERF2 CCT3 MOGS SERPINE1 PDPK1 ADM2 TBL2 GABRB1 PCDHGA11 GLB1L LRRC37B PAXBP1 PPP2R1A DGKD LSM14A TBC1D24 ARHGEF15 PRR14 PHF21B ARHGEF17 FOXC2 MGAT3 ANXA2 ATAT1 UQCRB MAZ DUSP21 THRA DIPK2B ZNF708 TNFRSF8 EOGT TP63 WNT6 PNPLA2 RND1 CCR1 GID8 SENP8 YPEL2 MAP2K4 ZNF384 DIO2 GPD2 SARDH NUP133 STC1 PHOX2A ARHGAP35 GGT5 ZNF561 POGLUT3 RAP1B TRABD SLC37A3 MUL1 DCST1 ISG20L2 KDM5C PPP1R2C SOX5 RCAN1 NEUROG2 NPAS1 CFHR5 TJP3 PMEPA1 SLITRK1 RASL10B CNGB1 MLLT10 DAZAP2 SLC34A1 FOXI1 HNRNPDL PHLPP2 DLX2 KHDRBS3 SLC25A18 ANXA4 CAMP TMEM214 PCDHB8 DQX1 TSSK4 CYP2A13 RSPRY1 NOL11 PAK1 C14orf180 DEF6 LARP4 TCEAL1 YTHDF1 RS1 M6PR STAR PYY RBPJ PRAMEF12 SEC61G SIAH1 RPS15A RIPK4 RAB27A HIC2 SUPT5H ZNF678 DCSTAMP IL2RG TSC22D1 CSTF1 NAP1L2 THAP2 ARHGEF12 EVPL ZC3H3 OBP2A NDP SNTA1 PABPC1 CFAP210 MED29 ATP5F1E MN1 SRPX2 OSCP1 SERPINB13 CUBN GOLIM4 TCEA1 IDUA LMOD1 FOXO3 SERINC2 PCM1 NOM1 CCDC85B ARTN MBOAT2 TMEM95 CLCA1 ZNF425 POLR3G CD6 SSRP1 GTPBP6 MICAL3 TAF5 RRH SEPHS1 CCNF MAP3K9 TCERG1 MCAM CMTM7 ZNF75D TSPOAP1 C3AR1 R3HCC1L CNOT8 SASH3 ZDHHC23 NFYC EED ASB13 CCDC88A EDA2R ENTPD2 PRR12 WDR20 ZNF148 CXorf38 SMPX SYNJ2BP SRPK2 COX6B2 NCAPD3 SEC23IP HSD17B1 PAX4 PPP1CC PER3 SMIM12 DHCR7 NR6A1 RALY EEF1A2 WDR77 MEI1 DCX UPK1A PNISR DIAPH2 NDRG2 FGF12 ABI3 OSER1 UBOX5 GOT2 C1orf53 POU3F3 RPS24 EPHA8 MUC5AC ASAP2 ACTL7A TRIM24 KCNE4 MALT1 ZIK1 DLX4 TARDBP LPA CTBP2 HCFC1 DNAJB12 PPM1K LOC730098 MAT1A UBN2 SCML2 ANKZF1 SSX1 CRCP USP38 SCARB1 ERI3 SCN1B POU3F2 TSSC4 NMNAT1 SCAF11 SMARCA2 VAPA IL16 ENTPD4 MYD88 ACSL3 STX11 TTC22 AGBL1 HTR3A UPB1 FXYD1 FGFR2 FBXL20 PPP6R3 SEZ6L LTB4R2 ODF1 CD28 SYMPK RIF1 GMPPB JUND SERPINH1 CARHSP1 LCLAT1 BTAF1 CDKN2AIP PTGR3 COMMD10 TRIB3 APTX IVNS1ABP FBXO10 RPUSD1 IFT81 GABRD ARID4A CHRNB1 SGSM2 TPRKB FANCE PGGHG SLC2A9 PFAS KDSR IFNW1 ZNF41 SELENOV ZC3H12B TOMM7 RAB1B ADRM1 KNOP1 NPBWR1 CLEC16A ZCCHC10 RPAIN KLK11 RING1 RAB5B CDK16 SNTB1 SALL2 ATP6V0D1 ZNF571 GPR32 TRIM59 CCAR1 RAB13 NAB2 CSMD3 AGTRAP HAPLN3 MTBP KRT2 SLC26A6 SLC16A2 TRIM7 PRDX6 RAE1 CASP8AP2 UBR1 APOL5 SERPINC1

Column: 41419_2023_5788_MOESM3_ESM.txt--Unnamed_172
Caption: on five independent GBM expression datasets for all the human TFs [33] (Supplementary Table **S2**)  Supplementary Table S2
Genes (712): GUSB MATR3 KLHL42 SRPK2 DUSP12 MGP EN1 H1-1 FLI1 GAGE1 SERTAD1 AMH RERE NDST4 ANGPT4 UBXN7 PPCS ZNF75A ELK4 DAPL1 ATAD3A ZMYND19 FLNA KHNYN MIA2 USP10 CD300A SNAP91 ACRV1 STMN1 POLD1 SUPT3H PHF6 CSMD3 FAM184A GRIA3 TAF11 CHIC2 NFIC ADAMTS19 SNX27 ADNP2 TM4SF4 LFNG BTG4 DERA PLSCR1 SH2D1A ZCCHC14 NMNAT1 GOLGA2 RUFY1 PLSCR4 TRIOBP MPG GCC2 RELA CHPF EPAS1 KANSL2 PRDM14 HEBP1 CDK13 TGM1 LAMTOR1 LTB4R2 RAF1 PWP1 PKN2 PYCR2 EMSY FGF3 EPB41L4A ZSCAN26 THTPA UPB1 SNAPIN TBC1D20 MAT2B TEX13A ASF1A LRIG2 AGER STRADA JAKMIP2 OSBP2 HEXB ADAMTS10 SMAD5 PFDN4 HPS6 ADAM12 ZSCAN9 MLIP ART1 CACUL1 ZSCAN2 XPO4 ARMCX3 LIMK2 CEP250 TRMT61B TENT5C GYPC DYSF HDAC4 LY6G6C KIF16B JAK1 LEFTY2 NFATC1 VPS37C PIGU ZBTB11 GPA33 METTL16 EFNA3 PPP1R3D SRSF10 SZT2 RFC3 ZBTB18 ALKBH3 FLT3 SERPINA10 ANKRD46 BEND7 LHFPL2 TNFRSF13B CDT1 PGP RWDD3 PCDHB1 ZNF57 MYH14 KYAT1 RNF24 KLHDC9 P4HA1 KCNC2 MIEF1 ZNF830 PHOX2A TADA2A ZNF621 PAX2 ZDHHC18 NDUFA3 RING1 GMEB2 RHO KPNA5 ACVR2A DNAJC18 LIN9 PAPOLG PYY DRD2 PGF EPOR INSL3 OBP2B GP9 CCDC124 NUDC NONO GPATCH11 SSR1 NR2C1 TCIRG1 BSN CCT3 KLK13 TBCD ZNF426 DSCAM PHLDB3 ARHGEF16 DLG1 NEUROG2 UBE2H MICAL2 EHD4 HNF1A EVC2 MTG2 TRABD PPAN AHNAK ARHGDIA HDGF DNAAF1 OSBPL9 SOX12 ELK3 CD40LG HS3ST3B1 TSNAXIP1 ZNF324 DNMT1 SLC12A3 WEE1 SPAG5 EIF4EBP2 CAPS HDAC2 GUCA2A SUCO ADRA2B GFI1B TMEM86B PKM SEC24D TRIM10 RNF149 NRL ZNF169 SUPT16H S100A4 NFATC2 ONECUT2 ZKSCAN3 JPH2 NAT16 TNRC6B PRKD1 RBM7 ZXDB ZC3H11A CHRNA2 HNRNPU KLHL32 SOD1 OSBPL8 KIF23 KCNQ2 MCHR2 KLHL4 STAU2 CYP11B1 GABRP SMC1A CPLX2 EFCAB14 LTK SPANXC PEG3 HSDL1 KLHL20 DDX46 C1orf54 DMC1 GABRR2 WFS1 FAM114A1 SNAPC4 RSF1 RHOG SPOPL CA1 SLC23A2 RCOR3 USP2 TBCE NDUFAF7 PKNOX1 MEGF8 DENND3 COMMD2 L1TD1 GALM DRC11 MTMR8 EFNA2 TAPT1 ACO2 HES7 TULP1 APOOL ATAT1 ACTN3 OGFR MESP2 KDM3B KDELR1 KCNQ4 NKX2-2 H1-3 HPS5 MKNK2 SNED1 FCGRT PMS1 SCAMP5 MEF2B RND3 PTPRZ1 KIF4A KIAA0930 GNG13 NNMT SFTPB GHRHR BBS9 SLC25A36 BCL2 WRNIP1 GRIK3 CGGBP1 TSSK2 CIZ1 MAGOH PADI2 CNTNAP2 RPGRIP1L TMPRSS2 CFAP410 IRAK2 NR0B1 FUT1 RHOXF1 IQGAP1 ADGRG3 SSTR3 MLN CEP95 ADO RFX7 DPEP3 CRABP2 GUK1 RAB27A DLX5 CXXC1 RP9 ZNF701 DAPK3 GALNT8 ZNF521 NAE1 PRG2 RAB40C PAIP1 RIF1 DNAJB9 L1CAM PRAME JARID2 GTSE1 HTR3B CIITA CPT2 AKT1 NMNAT3 FGF20 ITGB2 ELN TENT4A PAK1 VSIG4 PPP1R18 PRXL2C COL11A2 TM9SF1 DIMT1 KAT6A LAG3 RNFT2 GKAP1 BOLA1 PLP1 PADI3 PTPRS ZCCHC8 EXOC6 RBPJ IPO13 ZNFX1 MBD2 KIF14 ZNF75D MGARP SP140L PPP4R3B CD164 ME2 DCPS ROBO4 CYP4B1 SPICE1 KRABD4 JUND PRLR AKT1S1 ZDHHC22 ANXA3 DDX28 BRD9 SCN3A MBD5 SMCR8 PGM5 ZSCAN5A GHSR SRSF8 TMTC3 B3GNT6 NOP53 MYO18B CLCNKB CAPG ZNF43 ANKRD13D PRDX2 CORO1B TAS2R9 MFN2 RNF112 MFNG UCP3 IFT122 KDF1 CD79A FAM76A HLA-F UBFD1 FSTL4 GLRX5 SLC37A4 BCAP29 CST11 SFN LETMD1 CLDN19 KREMEN1 KCTD20 NPAT ZNF692 PITPNM3 BTNL3 MTM1 CRMP1 MIOX PACSIN2 ATP2A3 HNRNPDL CALD1 IL18 CDC14B CPSF6 SECISBP2 SLC22A11 MMP19 TRMT13 MCOLN1 DVL2 USH1G GARRE1 GARIN4 TRIB3 PANK1 UNK METAP2 BCKDHA ECE1 PRKCSH TRA2A KHSRP TCERG1L CCSER2 KIZ FTCD DLGAP3 MACROD2 RIPK1 VPS13B TP73 CBFA2T3 NFIA VMA12 PNRC2 ZNF689 HIC2 ARHGAP29 GJA4 DYNC1H1 EVX1 PDCD7 ZNF764 SMYD1 AVPR1A PGBD1 VPS9D1 TIAL1 RGP1 CENPF MBD6 PRAP1 PATE1 AP1M2 TRIM54 ELAVL3 TIMELESS MRPL42 NANS PHF11 IKZF1 ZNF766 GOSR1 TASOR2 OR7C1 STMN2 FOXN2 JMJD1C NDST2 NAPB HK3 SPG21 NRG2 KLK12 OSGIN2 PLIN3 ZNF235 ZBED3 MAP2K5 CENPQ OPA3 MTF2 PSKH1 STK36 HGS CBX2 CCDC85A MAX SFRP4 MYOZ3 ANGPTL2 EPHB1 MEOX1 SPI1 GPR135 NUDT18 COA7 EPHA1 DCX KRT16 WRN RHEX SLC43A3 MED26 OLFML1 MMP11 PTTG1IP OMP VTA1 WDR49 WASF1 LMO2 DAZAP1 PINX1 ZBP1 ZNF653 LCT CWC22 PPP2R1A S100A7 ITGB8 CTBS PACSIN1 TPI1 ANKRD37 CAPN1 SMARCA5 DIS3 ZNF44 SLC5A5 EPHB6 TGFBRAP1 GPRIN1 BAZ2B ID4 ZNF407 EIF2A PTPN12 SOX21 ZNF486 PADI1 CLASP2 KCNN1 TSKS NOTCH1 COMP BRF1 NARS2 FPGT COL9A3 CHMP7 PATZ1 ITGA9 GFRA4 TJP3 SLC26A3 CD8A BPTF ARRDC2 PLS3 RAB3C BPIFB6 ESRP2 CX3CR1 RBMS1 TUT4 FMR1 OPRPN KCNH4 ZNF20 LTN1 HBZ ZNF462 ABCB5 GPR25 RAD54B ICA1 SLC7A4 PPIL2 ZFAND1 ZSCAN16 WFDC5 CFAP45 NUP160 STMP1 LSM5 CEBPE DPY19L4 TRIM35 EVI2B POLR2K HSD17B2 IGFALS ZBTB17 SRP72 KLK2 DNASE1 CBARP MRPL15 B4GALNT3 ZNF573 NCBP3 NTAQ1 PRDX3 TCF4 SH3BGRL CXCR3 ADM ADAMTS12 RPL17 NBL1 THOC2 TGFBI OTOF IL10RA ASXL3 MTERF1 CNTNAP1 HCN4 GABRA1 MAP7D2 RUFY3 CIRBP NKX3-1 PSMD8 POGK NDUFA5 DGKA MUC3B ACTL7B RIMS2 TAFA2 RPGRIP1 REXO2 DDX52 ZNF823 TANC2 PAK6 HYAL3 DIPK2B ATXN2L SLC25A46 E4F1 METTL18 MARK3 TNFAIP3 ASNSD1 ZNF460 MYL4 PLAUR N4BP2L1 LHX5 MYADML2 GJA8 GTF3A H1-6 NEDD1 KIAA0753 MLH3 MICALL2 HEXA TREM1 SFTPC LCN2 CEACAM4 HIC1
